Paper: PMC10272139 (part 4 of 4)
Source: Rummagene, which extracts columns of genes from supplementary tables. Genes are given as human symbols even where the study used another organism, and not in the table's order.

Column: 41467_2023_39203_MOESM9_ESM.xlsx-ASD-related_and_risk-Unnamed_310
Caption: synaptosomal DEPs but not in total DEPs (Supplementary Fig. 12a-c; Supplementary Datasets 5 and **6**)  Supplementary Dataset 6
Genes (6): CIMAP1D, F8A1, FERMT2, MBD5, PRR12, SORBS1

Column: 41467_2023_39203_MOESM9_ESM.xlsx-ASD-related_and_risk-Unnamed_311
Caption: synaptosomal DEPs but not in total DEPs (Supplementary Fig. 12a-c; Supplementary Datasets 5 and **6**)  Supplementary Dataset 6
Genes (6): DCAF12, HK1, NF1, OPHN1, PRKCG, SPATA13

Column: 41467_2023_39203_MOESM9_ESM.xlsx-ASD-related_and_risk-Unnamed_312
Caption: synaptosomal DEPs but not in total DEPs (Supplementary Fig. 12a-c; Supplementary Datasets 5 and **6**)  Supplementary Dataset 6
Genes (6): AHDC1, AKR1C3, AP2A2, NIPA1, OR1C1, SPDYC

Column: 41467_2023_39203_MOESM9_ESM.xlsx-ASD-related_and_risk-Unnamed_313
Caption: synaptosomal DEPs but not in total DEPs (Supplementary Fig. 12a-c; Supplementary Datasets 5 and **6**)  Supplementary Dataset 6
Genes (6): HIVEP3, KIAA0232, LRP4, NIPA2, OR2M4, SPINK5

Column: 41467_2023_39203_MOESM9_ESM.xlsx-ASD-related_and_risk-Unnamed_314
Caption: synaptosomal DEPs but not in total DEPs (Supplementary Fig. 12a-c; Supplementary Datasets 5 and **6**)  Supplementary Dataset 6
Genes (6): AXL, FBXL16, MBOAT7, OR2T10, SCN1B, STAM

Column: 41467_2023_39203_MOESM9_ESM.xlsx-ASD-related_and_risk-Unnamed_315
Caption: synaptosomal DEPs but not in total DEPs (Supplementary Fig. 12a-c; Supplementary Datasets 5 and **6**)  Supplementary Dataset 6
Genes (6): CMTM3, MACF1, MECP2, OR52M1, SLC22A17, STARD10

Column: 41467_2023_39203_MOESM9_ESM.xlsx-ASD-related_and_risk-Unnamed_316
Caption: synaptosomal DEPs but not in total DEPs (Supplementary Fig. 12a-c; Supplementary Datasets 5 and **6**)  Supplementary Dataset 6
Genes (6): NLGN4X, OTX1, PAM, PRDX6, SMARCA4, SUCLG2

Column: 41467_2023_39203_MOESM9_ESM.xlsx-ASD-related_and_risk-Unnamed_317
Caption: synaptosomal DEPs but not in total DEPs (Supplementary Fig. 12a-c; Supplementary Datasets 5 and **6**)  Supplementary Dataset 6
Genes (6): CKMT1A, HLA-E, KDM4B, NR2F1, OXT, TBC1D23

Column: 41467_2023_39203_MOESM9_ESM.xlsx-ASD-related_and_risk-Unnamed_318
Caption: synaptosomal DEPs but not in total DEPs (Supplementary Fig. 12a-c; Supplementary Datasets 5 and **6**)  Supplementary Dataset 6
Genes (6): AKAP9, BIN1, OXTR, RPS15A, TERF2, THAP5

Column: 41467_2023_39203_MOESM9_ESM.xlsx-ASD-related_and_risk-Unnamed_319
Caption: synaptosomal DEPs but not in total DEPs (Supplementary Fig. 12a-c; Supplementary Datasets 5 and **6**)  Supplementary Dataset 6
Genes (6): CBS, DBI, GNAZ, P2RX5, THSD7A, VPS33B

Column: 41467_2023_39203_MOESM9_ESM.xlsx-ASD-related_and_risk-Unnamed_320
Caption: synaptosomal DEPs but not in total DEPs (Supplementary Fig. 12a-c; Supplementary Datasets 5 and **6**)  Supplementary Dataset 6
Genes (6): DOCK4, FGFBP3, IL17RB, MCF2, P4HA2, TM4SF19

Column: 41467_2023_39203_MOESM9_ESM.xlsx-ASD-related_and_risk-Unnamed_321
Caption: synaptosomal DEPs but not in total DEPs (Supplementary Fig. 12a-c; Supplementary Datasets 5 and **6**)  Supplementary Dataset 6
Genes (6): CHN1, FOXP1, PACS1, PTPRT, SERF2, TNFRSF8

Column: 41467_2023_39203_MOESM9_ESM.xlsx-ASD-related_and_risk-Unnamed_322
Caption: synaptosomal DEPs but not in total DEPs (Supplementary Fig. 12a-c; Supplementary Datasets 5 and **6**)  Supplementary Dataset 6
Genes (6): FOXP2, KANK1, PAH, SYP, TMOD2, TOR1AIP2

Column: 41467_2023_39203_MOESM9_ESM.xlsx-ASD-related_and_risk-Unnamed_323
Caption: synaptosomal DEPs but not in total DEPs (Supplementary Fig. 12a-c; Supplementary Datasets 5 and **6**)  Supplementary Dataset 6
Genes (6): GATM, PARD3B, SORBS3, SV2B, TPTE, TTBK2

Column: 41467_2023_39203_MOESM9_ESM.xlsx-ASD-related_and_risk-Unnamed_324
Caption: synaptosomal DEPs but not in total DEPs (Supplementary Fig. 12a-c; Supplementary Datasets 5 and **6**)  Supplementary Dataset 6
Genes (6): GRM8, KHDRBS2, PRKN, SEC14L1, TRIM17, YBX1

Column: 41467_2023_39203_MOESM9_ESM.xlsx-ASD-related_and_risk-Unnamed_325
Caption: synaptosomal DEPs but not in total DEPs (Supplementary Fig. 12a-c; Supplementary Datasets 5 and **6**)  Supplementary Dataset 6
Genes (6): CAMK1D, KPTN, MSN, PAX5, SH3BP4, TRPM5

Column: 41467_2023_39203_MOESM9_ESM.xlsx-ASD-related_and_risk-Unnamed_326
Caption: synaptosomal DEPs but not in total DEPs (Supplementary Fig. 12a-c; Supplementary Datasets 5 and **6**)  Supplementary Dataset 6
Genes (6): APOE, MAPKAPK3, MEF2C, PAK3, PAX6, TSPAN17

Column: 41467_2023_39203_MOESM9_ESM.xlsx-ASD-related_and_risk-Unnamed_327
Caption: synaptosomal DEPs but not in total DEPs (Supplementary Fig. 12a-c; Supplementary Datasets 5 and **6**)  Supplementary Dataset 6
Genes (6): ABCF3, ACY1, CDKN1A, PCDH10, TUSC1, XPO7

Column: 41467_2023_39203_MOESM9_ESM.xlsx-ASD-related_and_risk-Unnamed_328
Caption: synaptosomal DEPs but not in total DEPs (Supplementary Fig. 12a-c; Supplementary Datasets 5 and **6**)  Supplementary Dataset 6
Genes (6): CNTN3, KIF1A, PCDH15, PWWP2B, SIPA1, TYW5

Column: 41467_2023_39203_MOESM9_ESM.xlsx-ASD-related_and_risk-Unnamed_329
Caption: synaptosomal DEPs but not in total DEPs (Supplementary Fig. 12a-c; Supplementary Datasets 5 and **6**)  Supplementary Dataset 6
Genes (6): ABLIM2, FAN1, PCDH19, TULP4, UBN2, XPR1

Column: 41467_2023_39203_MOESM9_ESM.xlsx-ASD-related_and_risk-Unnamed_330
Caption: synaptosomal DEPs but not in total DEPs (Supplementary Fig. 12a-c; Supplementary Datasets 5 and **6**)  Supplementary Dataset 6
Genes (6): CEBPD, FCHO1, NRXN1, PCDH9, SCN4B, UGT1A1

Column: 41467_2023_39203_MOESM9_ESM.xlsx-ASD-related_and_risk-Unnamed_331
Caption: synaptosomal DEPs but not in total DEPs (Supplementary Fig. 12a-c; Supplementary Datasets 5 and **6**)  Supplementary Dataset 6
Genes (6): GJA1, MAPK13, NRXN2, PER1, UGT1A10, UNC13A

Column: 41467_2023_39203_MOESM9_ESM.xlsx-ASD-related_and_risk-Unnamed_332
Caption: synaptosomal DEPs but not in total DEPs (Supplementary Fig. 12a-c; Supplementary Datasets 5 and **6**)  Supplementary Dataset 6
Genes (6): KIFAP3, NRXN3, OLFM1, PHF2, PLIN2, UGT1A3

Column: 41467_2023_39203_MOESM9_ESM.xlsx-ASD-related_and_risk-Unnamed_333
Caption: synaptosomal DEPs but not in total DEPs (Supplementary Fig. 12a-c; Supplementary Datasets 5 and **6**)  Supplementary Dataset 6
Genes (6): CAMSAP1, FGD1, PHRF1, PSME1, TOX2, UGT1A4

Column: 41467_2023_39203_MOESM9_ESM.xlsx-ASD-related_and_risk-Unnamed_334
Caption: synaptosomal DEPs but not in total DEPs (Supplementary Fig. 12a-c; Supplementary Datasets 5 and **6**)  Supplementary Dataset 6
Genes (6): GABRA3, IPCEF1, PIK3CG, PRRC2B, TDP1, UGT1A5

Column: 41467_2023_39203_MOESM9_ESM.xlsx-ASD-related_and_risk-Unnamed_335
Caption: synaptosomal DEPs but not in total DEPs (Supplementary Fig. 12a-c; Supplementary Datasets 5 and **6**)  Supplementary Dataset 6
Genes (6): FAM174B, GPHN, LGALS3, PIK3R2, UGT1A6, ZC3H4

Column: 41467_2023_39203_MOESM9_ESM.xlsx-ASD-related_and_risk-Unnamed_336
Caption: synaptosomal DEPs but not in total DEPs (Supplementary Fig. 12a-c; Supplementary Datasets 5 and **6**)  Supplementary Dataset 6
Genes (6): DOP1A, GRIK2, LRP3, PITX1, RAB5C, UGT1A7

Column: 41467_2023_39203_MOESM9_ESM.xlsx-ASD-related_and_risk-Unnamed_337
Caption: synaptosomal DEPs but not in total DEPs (Supplementary Fig. 12a-c; Supplementary Datasets 5 and **6**)  Supplementary Dataset 6
Genes (6): AP3B2, CD14, HDAC4, PLCB1, UBA1, UGT1A8

Column: 41467_2023_39203_MOESM9_ESM.xlsx-ASD-related_and_risk-Unnamed_338
Caption: synaptosomal DEPs but not in total DEPs (Supplementary Fig. 12a-c; Supplementary Datasets 5 and **6**)  Supplementary Dataset 6
Genes (6): GDAP1L1, HERC2, PLN, RPS6, SYNE1, UGT1A9

Column: 41467_2023_39203_MOESM9_ESM.xlsx-ASD-related_and_risk-Unnamed_339
Caption: synaptosomal DEPs but not in total DEPs (Supplementary Fig. 12a-c; Supplementary Datasets 5 and **6**)  Supplementary Dataset 6
Genes (6): DPP10, HOXA1, KCNC3, PLXNA4, SEC11A, UNC79

Column: 41467_2023_39203_MOESM9_ESM.xlsx-ASD-related_and_risk-Unnamed_340
Caption: synaptosomal DEPs but not in total DEPs (Supplementary Fig. 12a-c; Supplementary Datasets 5 and **6**)  Supplementary Dataset 6
Genes (6): GLIS3, HRAS, LRRC4B, POGZ, TRAPPC9, USP15

Column: 41467_2023_39203_MOESM9_ESM.xlsx-ASD-related_and_risk-Unnamed_341
Caption: synaptosomal DEPs but not in total DEPs (Supplementary Fig. 12a-c; Supplementary Datasets 5 and **6**)  Supplementary Dataset 6
Genes (6): ACLY, FAM241B, ICA1, IRF9, PON1, USP29

Column: 41467_2023_39203_MOESM9_ESM.xlsx-ASD-related_and_risk-Unnamed_342
Caption: synaptosomal DEPs but not in total DEPs (Supplementary Fig. 12a-c; Supplementary Datasets 5 and **6**)  Supplementary Dataset 6
Genes (6): DYNLT1, JMJD1C, MAP1B, PPP1R1B, SCAMP5, VAV3

Column: 41467_2023_39203_MOESM9_ESM.xlsx-ASD-related_and_risk-Unnamed_343
Caption: synaptosomal DEPs but not in total DEPs (Supplementary Fig. 12a-c; Supplementary Datasets 5 and **6**)  Supplementary Dataset 6
Genes (6): F12, ITGB1, KAT6A, LLGL1, PPP2R1B, VCP

Column: 41467_2023_39203_MOESM9_ESM.xlsx-ASD-related_and_risk-Unnamed_344
Caption: synaptosomal DEPs but not in total DEPs (Supplementary Fig. 12a-c; Supplementary Datasets 5 and **6**)  Supplementary Dataset 6
Genes (6): CACNA2D2, HEY2, KCND2, LRRC41, PPP2R5D, VSIG4

Column: 41467_2023_39203_MOESM9_ESM.xlsx-ASD-related_and_risk-Unnamed_345
Caption: synaptosomal DEPs but not in total DEPs (Supplementary Fig. 12a-c; Supplementary Datasets 5 and **6**)  Supplementary Dataset 6
Genes (6): DHX30, KCND3, MT1M, NGEF, PREX1, WDR33

Column: 41467_2023_39203_MOESM9_ESM.xlsx-ASD-related_and_risk-Unnamed_346
Caption: synaptosomal DEPs but not in total DEPs (Supplementary Fig. 12a-c; Supplementary Datasets 5 and **6**)  Supplementary Dataset 6
Genes (6): B2M, KDM6B, LCMT1, PRICKLE1, RAP1GAP2, WNT7B

Column: 41467_2023_39203_MOESM9_ESM.xlsx-ASD-related_and_risk-Unnamed_347
Caption: synaptosomal DEPs but not in total DEPs (Supplementary Fig. 12a-c; Supplementary Datasets 5 and **6**)  Supplementary Dataset 6
Genes (6): ANKRD17, HSDL2, KIF5C, OSBPL10, PRICKLE2, WNT9A

Column: 41467_2023_39203_MOESM9_ESM.xlsx-ASD-related_and_risk-Unnamed_348
Caption: synaptosomal DEPs but not in total DEPs (Supplementary Fig. 12a-c; Supplementary Datasets 5 and **6**)  Supplementary Dataset 6
Genes (6): ASNS, KDM6B, MAGEL2, MT1A, PRKCB, XKR6

Column: 41467_2023_39203_MOESM9_ESM.xlsx-ASD-related_and_risk-Unnamed_349
Caption: synaptosomal DEPs but not in total DEPs (Supplementary Fig. 12a-c; Supplementary Datasets 5 and **6**)  Supplementary Dataset 6
Genes (6): CDK4, DLG4, MAOA, PPP1R3F, PRKD1, YTHDC1

Column: 41467_2023_39203_MOESM9_ESM.xlsx-ASD-related_and_risk-Unnamed_350
Caption: synaptosomal DEPs but not in total DEPs (Supplementary Fig. 12a-c; Supplementary Datasets 5 and **6**)  Supplementary Dataset 6
Genes (6): CHGA, MED13, MTSS2, PRKDC, SBF2, ZFP2

Column: 41467_2023_39203_MOESM9_ESM.xlsx-ASD-related_and_risk-Unnamed_351
Caption: synaptosomal DEPs but not in total DEPs (Supplementary Fig. 12a-c; Supplementary Datasets 5 and **6**)  Supplementary Dataset 6
Genes (6): MED13L, MT1X, PRODH, SH3GL2, SNAP25, ZNF490

Column: 41467_2023_39203_MOESM9_ESM.xlsx-ASD-related_and_risk-Unnamed_352
Caption: synaptosomal DEPs but not in total DEPs (Supplementary Fig. 12a-c; Supplementary Datasets 5 and **6**)  Supplementary Dataset 6
Genes (6): BCAN, MTOR, NCKIPSD, PSD3, SOD2, ZNF598

Column: 41467_2023_39203_MOESM9_ESM.xlsx-ASD-related_and_risk-Unnamed_353
Caption: synaptosomal DEPs but not in total DEPs (Supplementary Fig. 12a-c; Supplementary Datasets 5 and **6**)  Supplementary Dataset 6
Genes (6): ARHGEF11, IGF2BP2, MYT1L, PTCHD1, RAB40C, ZNF853

Column: 41467_2023_39203_MOESM9_ESM.xlsx-ASD-related_and_risk-Unnamed_354
Caption: synaptosomal DEPs but not in total DEPs (Supplementary Fig. 12a-c; Supplementary Datasets 5 and **6**)  Supplementary Dataset 6
Genes (6): ACHE, CREBBP, FGFRL1, KMT5B, MYH10, PTEN

Column: 41467_2023_39203_MOESM9_ESM.xlsx-ASD-related_and_risk-Unnamed_355
Caption: synaptosomal DEPs but not in total DEPs (Supplementary Fig. 12a-c; Supplementary Datasets 5 and **6**)  Supplementary Dataset 6
Genes (6): ATG16L1, CTDSP2, DCLK1, DCX, PTGS2, TRRAP

Column: 41467_2023_39203_MOESM9_ESM.xlsx-ASD-related_and_risk-Unnamed_356
Caption: synaptosomal DEPs but not in total DEPs (Supplementary Fig. 12a-c; Supplementary Datasets 5 and **6**)  Supplementary Dataset 6
Genes (6): CCDC184, CHD3, PDZD2, PTK7, SERPINA3, TAFA2

Column: 41467_2023_39203_MOESM9_ESM.xlsx-ASD-related_and_risk-Unnamed_357
Caption: synaptosomal DEPs but not in total DEPs (Supplementary Fig. 12a-c; Supplementary Datasets 5 and **6**)  Supplementary Dataset 6
Genes (6): CHD4, CHSY1, FMR1, LARGE1, PTPN11, SNAP91

Column: 41467_2023_39203_MOESM9_ESM.xlsx-ASD-related_and_risk-Unnamed_358
Caption: synaptosomal DEPs but not in total DEPs (Supplementary Fig. 12a-c; Supplementary Datasets 5 and **6**)  Supplementary Dataset 6
Genes (6): AGAP3, DCAF4, EP300, LAMB2, NAA15, PYHIN1

Column: 41467_2023_39203_MOESM9_ESM.xlsx-ASD-related_and_risk-Unnamed_359
Caption: synaptosomal DEPs but not in total DEPs (Supplementary Fig. 12a-c; Supplementary Datasets 5 and **6**)  Supplementary Dataset 6
Genes (6): ASB13, EP400, LPP, MICAL2, NLGN1, RAB2A

Column: 41467_2023_39203_MOESM9_ESM.xlsx-ASD-related_and_risk-Unnamed_360
Caption: synaptosomal DEPs but not in total DEPs (Supplementary Fig. 12a-c; Supplementary Datasets 5 and **6**)  Supplementary Dataset 6
Genes (6): NLGN2, PSMD2, RAB39B, SETD5, SORT1, UBXN2A

Column: 41467_2023_39203_MOESM9_ESM.xlsx-ASD-related_and_risk-Unnamed_361
Caption: synaptosomal DEPs but not in total DEPs (Supplementary Fig. 12a-c; Supplementary Datasets 5 and **6**)  Supplementary Dataset 6
Genes (6): ARID2, CACNA2D3, CCDC50, GABRB1, RAI1, SPIRE1

Column: 41467_2023_39203_MOESM9_ESM.xlsx-ASD-related_and_risk-Unnamed_362
Caption: synaptosomal DEPs but not in total DEPs (Supplementary Fig. 12a-c; Supplementary Datasets 5 and **6**)  Supplementary Dataset 6
Genes (5): AARS1, DIDO1, GABRB3, NAV1, RANBP17

Column: 41467_2023_39203_MOESM9_ESM.xlsx-ASD-related_and_risk-Unnamed_363
Caption: synaptosomal DEPs but not in total DEPs (Supplementary Fig. 12a-c; Supplementary Datasets 5 and **6**)  Supplementary Dataset 6
Genes (5): GAN, KIAA0513, NCOA1, PUM1, RAPGEF4

Column: 41467_2023_39203_MOESM9_ESM.xlsx-ASD-related_and_risk-Unnamed_364
Caption: synaptosomal DEPs but not in total DEPs (Supplementary Fig. 12a-c; Supplementary Datasets 5 and **6**)  Supplementary Dataset 6
Genes (5): DTNA, GNAS, RBFOX1, RPH3A, SLITRK4

Column: 41467_2023_39203_MOESM9_ESM.xlsx-ASD-related_and_risk-Unnamed_365
Caption: synaptosomal DEPs but not in total DEPs (Supplementary Fig. 12a-c; Supplementary Datasets 5 and **6**)  Supplementary Dataset 6
Genes (5): CPNE5, DAGLA, GRPR, REEP3, TRIO

Column: 41467_2023_39203_MOESM9_ESM.xlsx-ASD-related_and_risk-Unnamed_366
Caption: synaptosomal DEPs but not in total DEPs (Supplementary Fig. 12a-c; Supplementary Datasets 5 and **6**)  Supplementary Dataset 6
Genes (5): ARHGAP32, CLASP1, HEPACAM, RELN, TMEM130

Column: 41467_2023_39203_MOESM9_ESM.xlsx-ASD-related_and_risk-Unnamed_367
Caption: synaptosomal DEPs but not in total DEPs (Supplementary Fig. 12a-c; Supplementary Datasets 5 and **6**)  Supplementary Dataset 6
Genes (5): APC, JARID2, PPL, RERE, TSC2

Column: 41467_2023_39203_MOESM9_ESM.xlsx-ASD-related_and_risk-Unnamed_368
Caption: synaptosomal DEPs but not in total DEPs (Supplementary Fig. 12a-c; Supplementary Datasets 5 and **6**)  Supplementary Dataset 6
Genes (5): BIRC6, KANK1, POPDC3, RGS7, UBQLN1

Column: 41467_2023_39203_MOESM9_ESM.xlsx-ASD-related_and_risk-Unnamed_369
Caption: synaptosomal DEPs but not in total DEPs (Supplementary Fig. 12a-c; Supplementary Datasets 5 and **6**)  Supplementary Dataset 6
Genes (5): AGTPBP1, CAMSAP1, KCNJ2, PREP, RHOXF1

Column: 41467_2023_39203_MOESM9_ESM.xlsx-ASD-related_and_risk-Unnamed_370
Caption: synaptosomal DEPs but not in total DEPs (Supplementary Fig. 12a-c; Supplementary Datasets 5 and **6**)  Supplementary Dataset 6
Genes (5): CCKBR, DICER1, DTX1, KDM5B, RIMS1

Column: 41467_2023_39203_MOESM9_ESM.xlsx-ASD-related_and_risk-Unnamed_371
Caption: synaptosomal DEPs but not in total DEPs (Supplementary Fig. 12a-c; Supplementary Datasets 5 and **6**)  Supplementary Dataset 6
Genes (5): AGAP2, EIF4G2, KMT2A, RIMS3, SRA1

Column: 41467_2023_39203_MOESM9_ESM.xlsx-ASD-related_and_risk-Unnamed_372
Caption: synaptosomal DEPs but not in total DEPs (Supplementary Fig. 12a-c; Supplementary Datasets 5 and **6**)  Supplementary Dataset 6
Genes (5): GTF3C2, IFT122, KCNH3, KMT2C, RIT2

Column: 41467_2023_39203_MOESM9_ESM.xlsx-ASD-related_and_risk-Unnamed_373
Caption: synaptosomal DEPs but not in total DEPs (Supplementary Fig. 12a-c; Supplementary Datasets 5 and **6**)  Supplementary Dataset 6
Genes (5): ADAMTS18, CALY, HNRNPUL1, NHSL1, RNF135

Column: 41467_2023_39203_MOESM9_ESM.xlsx-ASD-related_and_risk-Unnamed_374
Caption: synaptosomal DEPs but not in total DEPs (Supplementary Fig. 12a-c; Supplementary Datasets 5 and **6**)  Supplementary Dataset 6
Genes (5): APBB3, DOLK, MAST2, PCNX2, ROBO2

Column: 41467_2023_39203_MOESM9_ESM.xlsx-ASD-related_and_risk-Unnamed_375
Caption: synaptosomal DEPs but not in total DEPs (Supplementary Fig. 12a-c; Supplementary Datasets 5 and **6**)  Supplementary Dataset 6
Genes (5): FOXG1, GLUL, LRRC20, NCOR1, RPL10

Column: 41467_2023_39203_MOESM9_ESM.xlsx-ASD-related_and_risk-Unnamed_376
Caption: synaptosomal DEPs but not in total DEPs (Supplementary Fig. 12a-c; Supplementary Datasets 5 and **6**)  Supplementary Dataset 6
Genes (5): GPD2, NMNAT2, PCNX1, RC3H1, RPS6KA2

Column: 41467_2023_39203_MOESM9_ESM.xlsx-ASD-related_and_risk-Unnamed_377
Caption: synaptosomal DEPs but not in total DEPs (Supplementary Fig. 12a-c; Supplementary Datasets 5 and **6**)  Supplementary Dataset 6
Genes (5): ARHGEF4, GRIN2A, MCM4, PLXNA2, RPS6KA3

Column: 41467_2023_39203_MOESM9_ESM.xlsx-ASD-related_and_risk-Unnamed_378
Caption: synaptosomal DEPs but not in total DEPs (Supplementary Fig. 12a-c; Supplementary Datasets 5 and **6**)  Supplementary Dataset 6
Genes (5): GRIN2B, PRPF8, RBFOX1, SATB2, TNS3

Column: 41467_2023_39203_MOESM9_ESM.xlsx-ASD-related_and_risk-Unnamed_379
Caption: synaptosomal DEPs but not in total DEPs (Supplementary Fig. 12a-c; Supplementary Datasets 5 and **6**)  Supplementary Dataset 6
Genes (5): FBXO33, LRFN5, NACAD, SBF1, SRRM2

Column: 41467_2023_39203_MOESM9_ESM.xlsx-ASD-related_and_risk-Unnamed_380
Caption: synaptosomal DEPs but not in total DEPs (Supplementary Fig. 12a-c; Supplementary Datasets 5 and **6**)  Supplementary Dataset 6
Genes (5): DDX24, LRP2, SCFD2, TLE3, TTYH3

Column: 41467_2023_39203_MOESM9_ESM.xlsx-ASD-related_and_risk-Unnamed_381
Caption: synaptosomal DEPs but not in total DEPs (Supplementary Fig. 12a-c; Supplementary Datasets 5 and **6**)  Supplementary Dataset 6
Genes (5): C6orf136, NIPBL, SCN1A, TNKS, ZFHX2

Column: 41467_2023_39203_MOESM9_ESM.xlsx-ASD-related_and_risk-Unnamed_382
Caption: synaptosomal DEPs but not in total DEPs (Supplementary Fig. 12a-c; Supplementary Datasets 5 and **6**)  Supplementary Dataset 6
Genes (5): LRFN5, NEXMIF, SAP130, SCN2A, USP34

Column: 41467_2023_39203_MOESM9_ESM.xlsx-ASD-related_and_risk-Unnamed_383
Caption: synaptosomal DEPs but not in total DEPs (Supplementary Fig. 12a-c; Supplementary Datasets 5 and **6**)  Supplementary Dataset 6
Genes (5): ABHD14A, ARHGAP11B, DAB2IP, SCN4A, USP9X

Column: 41467_2023_39203_MOESM9_ESM.xlsx-ASD-related_and_risk-Unnamed_384
Caption: synaptosomal DEPs but not in total DEPs (Supplementary Fig. 12a-c; Supplementary Datasets 5 and **6**)  Supplementary Dataset 6
Genes (5): MAP2K5, SDC2, STXBP1, TAFA3, ZNF462

Column: 41467_2023_39203_MOESM9_ESM.xlsx-ASD-related_and_risk-Unnamed_385
Caption: synaptosomal DEPs but not in total DEPs (Supplementary Fig. 12a-c; Supplementary Datasets 5 and **6**)  Supplementary Dataset 6
Genes (5): FAT3, FIBP, GABBR2, HDLBP, SEMA5A

Column: 41467_2023_39203_MOESM9_ESM.xlsx-ASD-related_and_risk-Unnamed_386
Caption: synaptosomal DEPs but not in total DEPs (Supplementary Fig. 12a-c; Supplementary Datasets 5 and **6**)  Supplementary Dataset 6
Genes (5): CYP2E1, HECW2, PTEN, SETBP1, TMEM8B

Column: 41467_2023_39203_MOESM9_ESM.xlsx-ASD-related_and_risk-Unnamed_387
Caption: synaptosomal DEPs but not in total DEPs (Supplementary Fig. 12a-c; Supplementary Datasets 5 and **6**)  Supplementary Dataset 6
Genes (5): CPLX1, HNRNPH2, SETD2, SLC6A1, TMEM63B

Column: 41467_2023_39203_MOESM9_ESM.xlsx-ASD-related_and_risk-Unnamed_388
Caption: synaptosomal DEPs but not in total DEPs (Supplementary Fig. 12a-c; Supplementary Datasets 5 and **6**)  Supplementary Dataset 6
Genes (5): ARRB1, HNRNPU, SETD5, SYNE1, TRIM3

Column: 41467_2023_39203_MOESM9_ESM.xlsx-ASD-related_and_risk-Unnamed_389
Caption: synaptosomal DEPs but not in total DEPs (Supplementary Fig. 12a-c; Supplementary Datasets 5 and **6**)  Supplementary Dataset 6
Genes (5): ABR, HMG20A, ITPR1, SETDB1, SORL1

Column: 41467_2023_39203_MOESM9_ESM.xlsx-ASD-related_and_risk-Unnamed_390
Caption: synaptosomal DEPs but not in total DEPs (Supplementary Fig. 12a-c; Supplementary Datasets 5 and **6**)  Supplementary Dataset 6
Genes (5): ADCY5, ARHGAP20, KCNB1, MADD, SETDB2

Column: 41467_2023_39203_MOESM9_ESM.xlsx-ASD-related_and_risk-Unnamed_391
Caption: synaptosomal DEPs but not in total DEPs (Supplementary Fig. 12a-c; Supplementary Datasets 5 and **6**)  Supplementary Dataset 6
Genes (5): AGAP2, ICA1, KCNJ10, SEZ6L2, UNC13C

Column: 41467_2023_39203_MOESM9_ESM.xlsx-ASD-related_and_risk-Unnamed_392
Caption: synaptosomal DEPs but not in total DEPs (Supplementary Fig. 12a-c; Supplementary Datasets 5 and **6**)  Supplementary Dataset 6
Genes (5): ANK3, EPGN, KCNT1, MAPKBP1, SGSH

Column: 41467_2023_39203_MOESM9_ESM.xlsx-ASD-related_and_risk-Unnamed_393
Caption: synaptosomal DEPs but not in total DEPs (Supplementary Fig. 12a-c; Supplementary Datasets 5 and **6**)  Supplementary Dataset 6
Genes (5): GNAS, KDM5C, PAK6, SGSM3, VSNL1

Column: 41467_2023_39203_MOESM9_ESM.xlsx-ASD-related_and_risk-Unnamed_394
Caption: synaptosomal DEPs but not in total DEPs (Supplementary Fig. 12a-c; Supplementary Datasets 5 and **6**)  Supplementary Dataset 6
Genes (5): CORO2A, HERC1, MDGA2, SECISBP2L, SHANK1

Column: 41467_2023_39203_MOESM9_ESM.xlsx-ASD-related_and_risk-Unnamed_395
Caption: synaptosomal DEPs but not in total DEPs (Supplementary Fig. 12a-c; Supplementary Datasets 5 and **6**)  Supplementary Dataset 6
Genes (5): LRP1, MAGEE1, MTF1, PCDH10, SHANK2

Column: 41467_2023_39203_MOESM9_ESM.xlsx-ASD-related_and_risk-Unnamed_396
Caption: synaptosomal DEPs but not in total DEPs (Supplementary Fig. 12a-c; Supplementary Datasets 5 and **6**)  Supplementary Dataset 6
Genes (5): MICAL2, MTHFR, OXR1, PPP3CA, SHANK3

Column: 41467_2023_39203_MOESM9_ESM.xlsx-ASD-related_and_risk-Unnamed_397
Caption: synaptosomal DEPs but not in total DEPs (Supplementary Fig. 12a-c; Supplementary Datasets 5 and **6**)  Supplementary Dataset 6
Genes (5): IDH3A, MAPK8IP3, NACC1, NAV2, SHOX

Column: 41467_2023_39203_MOESM9_ESM.xlsx-ASD-related_and_risk-Unnamed_398
Caption: synaptosomal DEPs but not in total DEPs (Supplementary Fig. 12a-c; Supplementary Datasets 5 and **6**)  Supplementary Dataset 6
Genes (5): GAL3ST3, KIF21A, NFIA, SASH1, SIN3A

Column: 41467_2023_39203_MOESM9_ESM.xlsx-ASD-related_and_risk-Unnamed_399
Caption: synaptosomal DEPs but not in total DEPs (Supplementary Fig. 12a-c; Supplementary Datasets 5 and **6**)  Supplementary Dataset 6
Genes (5): FAM47A, SBF1, SLC12A5, SMARCC2, TWF2

Column: 41467_2023_39203_MOESM9_ESM.xlsx-ASD-related_and_risk-Unnamed_400
Caption: synaptosomal DEPs but not in total DEPs (Supplementary Fig. 12a-c; Supplementary Datasets 5 and **6**)  Supplementary Dataset 6
Genes (5): CIBAR2, DNAI7, MAP3K12, SETX, SLC1A1

Column: 41467_2023_39203_MOESM9_ESM.xlsx-ASD-related_and_risk-Unnamed_401
Caption: synaptosomal DEPs but not in total DEPs (Supplementary Fig. 12a-c; Supplementary Datasets 5 and **6**)  Supplementary Dataset 6
Genes (5): ANKRD52, DLG3, FAT1, SLC1A2, SLITRK5

Column: 41467_2023_39203_MOESM9_ESM.xlsx-ASD-related_and_risk-Unnamed_402
Caption: synaptosomal DEPs but not in total DEPs (Supplementary Fig. 12a-c; Supplementary Datasets 5 and **6**)  Supplementary Dataset 6
Genes (5): FBXO33, KLC2, RTN1, SLC22A15, SRGAP3

Column: 41467_2023_39203_MOESM9_ESM.xlsx-ASD-related_and_risk-Unnamed_403
Caption: synaptosomal DEPs but not in total DEPs (Supplementary Fig. 12a-c; Supplementary Datasets 5 and **6**)  Supplementary Dataset 6
Genes (5): BTRC, FBXO40, SLC12A6, SLC22A9, UBE3C

Column: 41467_2023_39203_MOESM9_ESM.xlsx-ASD-related_and_risk-Unnamed_404
Caption: synaptosomal DEPs but not in total DEPs (Supplementary Fig. 12a-c; Supplementary Datasets 5 and **6**)  Supplementary Dataset 6
Genes (5): ABCA2, CD99L2, DISP2, FCRL6, SLC25A12

Column: 41467_2023_39203_MOESM9_ESM.xlsx-ASD-related_and_risk-Unnamed_405
Caption: synaptosomal DEPs but not in total DEPs (Supplementary Fig. 12a-c; Supplementary Datasets 5 and **6**)  Supplementary Dataset 6
Genes (5): ABCG1, AFTPH, FEZF2, SLC27A4, TLE3

Column: 41467_2023_39203_MOESM9_ESM.xlsx-ASD-related_and_risk-Unnamed_406
Caption: synaptosomal DEPs but not in total DEPs (Supplementary Fig. 12a-c; Supplementary Datasets 5 and **6**)  Supplementary Dataset 6
Genes (5): ADAP1, FGA, NCOA2, SLC38A10, ST3GAL6

Column: 41467_2023_39203_MOESM9_ESM.xlsx-ASD-related_and_risk-Unnamed_407
Caption: synaptosomal DEPs but not in total DEPs (Supplementary Fig. 12a-c; Supplementary Datasets 5 and **6**)  Supplementary Dataset 6
Genes (5): AGAP1, FHIT, GLCE, NTRK3, SLC4A10

Column: 41467_2023_39203_MOESM9_ESM.xlsx-ASD-related_and_risk-Unnamed_408
Caption: synaptosomal DEPs but not in total DEPs (Supplementary Fig. 12a-c; Supplementary Datasets 5 and **6**)  Supplementary Dataset 6
Genes (5): ALS2, FLT1, SLC6A1, ZCCHC14, ZNF365

Column: 41467_2023_39203_MOESM9_ESM.xlsx-ASD-related_and_risk-Unnamed_409
Caption: synaptosomal DEPs but not in total DEPs (Supplementary Fig. 12a-c; Supplementary Datasets 5 and **6**)  Supplementary Dataset 6
Genes (5): ANKRD17, FOLH1, PELI3, SLC6A3, TCF25

Column: 41467_2023_39203_MOESM9_ESM.xlsx-ASD-related_and_risk-Unnamed_410
Caption: synaptosomal DEPs but not in total DEPs (Supplementary Fig. 12a-c; Supplementary Datasets 5 and **6**)  Supplementary Dataset 6
Genes (5): AP3D1, FRK, NCOR1, SLC6A4, THEMIS

Column: 41467_2023_39203_MOESM9_ESM.xlsx-ASD-related_and_risk-Unnamed_411
Caption: synaptosomal DEPs but not in total DEPs (Supplementary Fig. 12a-c; Supplementary Datasets 5 and **6**)  Supplementary Dataset 6
Genes (5): APBA1, GABRA1, SGSM2, SLC6A8, ZBTB24

Column: 41467_2023_39203_MOESM9_ESM.xlsx-ASD-related_and_risk-Unnamed_412
Caption: synaptosomal DEPs but not in total DEPs (Supplementary Fig. 12a-c; Supplementary Datasets 5 and **6**)  Supplementary Dataset 6
Genes (5): APC2, CLTC, FIG4, GABRA4, SLC7A3

Column: 41467_2023_39203_MOESM9_ESM.xlsx-ASD-related_and_risk-Unnamed_413
Caption: synaptosomal DEPs but not in total DEPs (Supplementary Fig. 12a-c; Supplementary Datasets 5 and **6**)  Supplementary Dataset 6
Genes (5): ARHGAP21, GABRA5, GNAL, SLC9A6, TESC

Column: 41467_2023_39203_MOESM9_ESM.xlsx-ASD-related_and_risk-Unnamed_414
Caption: synaptosomal DEPs but not in total DEPs (Supplementary Fig. 12a-c; Supplementary Datasets 5 and **6**)  Supplementary Dataset 6
Genes (5): ARHGEF11, GABRQ, MINK1, RAB15, SLC9A9

Column: 41467_2023_Article_39203.pdf-14-ARHGAP21
Genes (5): CDK18, DAGLA, FAM169A, FNTB, MAP1A

Column: 41467_2023_Article_39203.pdf-14-GPRASP1
Genes (5): NEFH, NKTR, PACSIN1, RTKN, TBC1D4
